Paper: PMC9669975
Gene lists read by software from the paper's tables and supplementary files (Rummagene). Names were converted to human gene symbols, whatever the organism studied; row order is not kept.

Column: Table2.XLSX-Supplemental_Table_2-Supplemental_Table_2_There_are_23_of_62_differentially_expressed_genes_were_downregulated_and_39_were_upregulated_in_LUAD_tissues
Caption: Click here for additional data file
Genes (63): ADCK5, AGT, ASPH, AURKA, BRCA1, CAV1, CBX7, CBX8, CCN1, CDK1, CDKN2A, CDKN2B, CENPA, CHEK1, CPEB1, CTNNAL1, DLX2, E2F1, ETS1, EZH2, FOS, FOXM1, G6PD, GAPDH, GNG11, HJURP, HK3, ID1, ID4, IFNG, IGFBP3, IRF7, ITGB4, KDM5B, KL, LIMK1, MAD2L1, MAST1, MATK, MMP9, MYLK, NOX4, NR2E1, NTN4, P3H1, PDZD2, PIK3R5, PTTG1, RBP2, SGK1, SIX1, SLC13A3, SLC16A7, SOX2, SOX5, TACC3, TBX2, TERT, TFAP4, TNFSF13, TRPM8, WNT16, ZFP36

Column: Table1.XLSX-Supplemental_Table_1-Supplemental_Table_1_The_senescence_related_genes_in_CellAge_database
Caption: Click here for additional data file
Genes (276): AAK1, ABI3, ACLY, ADCK5, AGT, AKR1B1, AKT1, ALOX15B, AR, ARPC1B, ASF1A, ASPH, ATF7IP, ATM, AURKA, AXL, BAG3, BCL6, BHLHE40, BLK, BLVRA, BMI1, BRAF, BRCA1, BRD7, BTG3, CAV1, CAVIN1, CBX7, CBX8, CCN1, CCND1, CDK1, CDK18, CDK2AP1, CDK4, CDK6, CDKN1A, CDKN1B, CDKN1C, CDKN2A, CDKN2AIP, CDKN2B, CEBPB, CENPA, CHEK1, CIP2A, CKB, CPEB1, CSNK1A1, CSNK2A1, CTNNAL1, CXCL1, CXCL8, DDB2, DEK, DGCR8, DHCR24, DHX9, DLX2, DPY30, DUSP16, DUSP3, E2F1, EHF, ENDOG, EPHA3, ERRFI1, ETS1, ETS2, EWSR1, EZH2, FASTK, FBXO31, FOS, FOXM1, FOXO3, FXR1, G6PD, GAPDH, GATA4, GKN1, GLB1, GNG11, GRK6, HDAC1, HDAC4, HEPACAM, HIVEP1, HJURP, HK3, HMGB1, HRAS, HSPA5, HSPB2, ID1, ID4, IFNG, IGFBP1, IGFBP3, IGFBP5, IGFBP6, IL1A, ING1, ING2, IRF3, IRF5, IRF7, ITGB4, ITPK1, ITPKB, ITSN2, KCNJ12, KDM4A, KDM5B, KL, KSR2, LATS1, LEO1, LGALS3, LIMA1, LIMK1, MAD2L1, MAGEA2, MAGOH, MAGOHB, MAP2K1, MAP2K2, MAP2K3, MAP2K6, MAP2K7, MAP3K6, MAP3K7, MAP4K1, MAPK12, MAPK14, MAPKAPK5, MAST1, MATK, MCL1, MCRS1, MDH1, MECP2, MMP9, MOB3A, MORC3, MVK, MXD4, MYC, MYLK, NADK, NANOG, NDRG1, NEK1, NEK4, NEK6, NFE2L2, NINJ1, NOTCH3, NOX4, NR2E1, NTN4, NUAK1, OTX2, P3H1, PAK4, PATZ1, PBRM1, PCGF2, PDCD10, PDIK1L, PDPK1, PDZD2, PEBP1, PEX19, PIAS4, PIK3C2A, PIK3R5, PIM1, PKM, PLA2R1, PML, PMVK, PNPT1, POT1, POU5F1, PPM1B, PPM1D, PRKCD, PRKCH, PRMT6, PROX1, PRPF19, PSMB5, PSMD14, PTTG1, RAD21, RAF1, RB1, RBP2, RBX1, RNASEL, RPS6KA6, RSL1D1, RUNX1, RUVBL2, SELENOH, SENP1, SENP2, SENP7, SERPINE1, SFN, SGK1, SIK1, SIN3B, SIRT1, SIRT6, SIX1, SLC13A3, SLC16A7, SMARCA4, SMARCB1, SMG1, SMURF2, SNAI1, SOCS1, SOD1, SORBS2, SOX2, SOX5, SP1, SPIN1, SPOP, SRC, SREBF1, SRSF1, STAT5B, STK32C, STK40, SUPT5H, SYK, TACC3, TBX2, TERF2, TERT, TFAP4, TFDP1, TGFB1I1, TLR3, TMSB4X, TNFSF13, TNFSF15, TOP1, TP53, TP63, TPR, TRIM28, TRPM8, TXN, TXNIP, TYK2, UBTD1, USP1, VEGFA, VENTX, WNT16, WNT2, WRN, WT1, WWP1, XAF1, YAP1, YPEL3, ZFP36, ZMAT3, ZNF148
